Paper: PMC9654003
Source: Rummagene, which extracts columns of genes from supplementary tables. Genes are given as human symbols even where the study used another organism, and not in the table's order.

Column: cancers-14-05242.nxml--ZFPs
Caption: ZFPs in the regulation of these biological processes and emphasize the involved molecular mechanisms (**Table 1**)  Representative ZFPs and the related signaling pathways in colon cancerZNF143ZNF146ZNF398KLF4ZFP91MAZZNF185PATZ1TwistSlugZEB1SnailZEB2ZEB2-AS1CIZ1ZFXRPS27ZNF511ZNF217ZNF70ZFP36KLF12KLF6-SV2MZF1ZKSCAN3ZNF692ZNF750ZNF545ZNF281
Genes (24): CIZ1, KLF12, KLF4, MAZ, MZF1, PATZ1, RPS27, ZEB1, ZEB2, ZFP36, ZFP82, ZFP91, ZFX, ZKSCAN3, ZNF143, ZNF146, ZNF185, ZNF217, ZNF281, ZNF398, ZNF511, ZNF692, ZNF70, ZNF750
